Gene lists read by software from the paper's tables and supplementary files (Rummagene). Names were converted to human gene symbols, whatever the organism studied; row order is not kept.

Genes (33): PTPRK, ZNF658, RALGAPA2, RBP3, FOXF2, KMT2B, TIAM2, COG5, MLH3, ZGRF1, STRIP2, SCN9A, ONECUT2, TASOR2, RPS6KL1, UBAP1, BRIP1, SERTAD2, ERAP1, AIRE, CYP4A22, CDHR3, PCTP, ZNF608, TMEM131, NFX1, SLC10A2, CLCN6, SNAP91, ARHGAP33, SIGLEC9, CACNA1E, PCLO
Column: DataSheet1.xlsx-Supplementary_TableS1-Unnamed_3; DataSheet1.xlsx-Supplementary_TableS1-Unnamed_18
Caption: Click here for additional data file

Paper: PMC9344137
